Source: Rummagene, which extracts columns of genes from supplementary tables. Genes are given as human symbols even where the study used another organism, and not in the table's order.

Genes (5): ATG16L2 GABARAP LRRK2 RICTOR VMP1
Column: supplementary_file_baaa052.docx-4-gene
Caption: and discrepancies were resolved by a third investigator. Search terms were listed in the **Supplementary Table 1**  Click here for additional data file

Paper: PMC7340339
